Paper: PMC6023464
Source: Rummagene, which extracts columns of genes from supplementary tables. Genes are given as human symbols even where the study used another organism, and not in the table's order.

Column: jcdd-05-00024.nxml--Gene
Caption: sequencing, our understanding of the molecular basis of AVCD and TGA is progressively growing. **Table 2**  Genes involved in the development of atrioventricular canal defect (AVCD) and transposition of the great arteries (TGA)DNAH5DNAH11DNAI1IFT25IFT88IFT172FUZKIF7CP110MKSFOXF1HOXD13CRELD1NR2F2GATA4PTPN11NIPBLCHD7CEP152BMPR1aZFPM2MDM4PLCB1PITX2ZIC3CFC1MYH6NODALHIF1ACITED2NKX2.5
Genes (29): PTPN11, HOXD13, DNAH11, PLCB1, ZIC3, IFT88, NIPBL, CFC1, MYH6, NKX2-5, CHD7, DNAH5, KIF7, CCP110, PITX2, NODAL, IFT25, ZFPM2, MDM4, GATA4, FUZ, FOXF1, IFT172, DNAI1, NR2F2, CEP152, CITED2, HIF1A, CRELD1
